Source: Rummagene, which extracts columns of genes from supplementary tables. Genes are given as human symbols even where the study used another organism, and not in the table's order.

Genes (2066): CREB3L2 GLI3 BECN1 SPDEF TERT MIEF2 ESRP1 DNAJA2 RPTOR SIRT2 KLF10 PIWIL4 RPS14 SPTBN1 TGFB3 ACOD1 NEDD4 KMT2E ORC1 EIF4G1 IFIT2 SLC2A4 TNFSF11 GRIN3A EGLN2 NTSR2 OXT TFDP1 PAK4 RBMS1 CCAR2 IER3IP1 CTSB ULK2 PKM KIF3A CSF2 CNTF ELMO1 LIN9 ZC3H12A KL OTUD3 MFSD2A IKZF1 SASH1 PLCG2 PTPN1 IFNA4 PLAU CUX1 RXRG FOXP3 PPID WAS ST6GAL1 FBXW7 SUPT20H LCN2 CMTR1 EGLN3 CSNK1D ZFP91 SSRP1 RUVBL1 CDKN1C SMURF1 NR1H2 IL21 PTPN13 TNFSF13 SLFN12L STAT1 CHCHD10 PROM1 FOXF1 MOG INHBA PCNA KMT2D CHEK1 NCOA1 GNMT PRKN UBA1 TRPC1 ESRP2 CDK5R1 UBE2I SAR1B PTGER3 SDF4 NUS1 ACKR1 PKD1 ATXN3 SHARPIN CHKA PTX3 ANGPTL3 PRRX1 RIPK1 ONECUT1 CISH ROR2 PRKAR2B MED13 MTTP TOB1 ASAH1 NPPA EBI3 PTGS2 PDIA6 CBFB TBK1 SIVA1 RPS5 MDM4 FCGR2A PACS1 ZMAT3 SMAD3 IFNK NPM1 MT3 ITGAM TASL SGPL1 RAPGEF4 STAT3 IREB2 MLXIPL XIAP FAS SELPLG DGAT2 PTBP3 SQSTM1 CEBPA NIBAN2 NFKBIA NCOR2 RAB4A EIF2B5 CHD8 NEK6 NCAPD3 MAP1S CDK2 PCM1 EBF1 STAG2 MLST8 A2M NME1 IFNB1 LGALS3 CD86 SOX18 SPP1 CXCL8 ALB MMP9 CUEDC2 AHI1 TNFRSF4 TIMP3 ATF6 CDK1 IFI16 DDX6 MAP2K4 STOX1 DIABLO SDC2 RACK1 ADCYAP1R1 CASP3 MAF CD5 CD36 OSMR SOD1 H2AX TNFRSF13B FGF2 IRF2BP2 RRS1 IRS2 CYLD PHF12 NFKBID FGF19 TRPM7 GPR174 AGMAT LGALS1 NCR2 IL2RB CDC6 MAPKAPK3 HIVEP1 MASTL CCL2 MPC1 FICD F13B CXXC4 MAX POU2AF1 S100P STAT5B SELENOK FGFR2 IGF2BP1 GRAMD1A FHL2 ENDOG CHKB CRTC2 EIF2AK3 PDCD4 MTLN SSBP2 CRK SIRT3 HCAR2 RC3H1 PTPN6 GPS2 FASTKD4 BCL11A EDN3 SRA1 CXCL13 DRD2 BTNL2 IFNA2 CHRM1 ZNF322 TRIM31 ENG LEF1 RPS11 H2BC17 TFEC ILK IRF5 ARF1 DIRAS2 CAMP GPR4 PPARA CRTC3 FSCN1 RBL1 PGR MAP2K5 MAGEB2 USP10 CTNNBIP1 USP2 ARRB2 ORAI1 CBX5 MAZ CGAS THRB GAB1 SMARCE1 ARNT CHEK2 PSMB11 CFLAR FEN1 L2HGDH SMAD7 STX3 WWOX ZBTB7B SLC9A1 BCAP31 DMD LIN28B MUC3A IL3 MGLL MST1 CAV1 CARD11 NUMBL APP RARA HTR1A OXGR1 TRAIP CYGB MAPK9 IGFBP2 NUCLEOLIN EGFL7 ELOVL3 HIF1A PALMD STAT5A HOXC6 GSDMB MYOC STARD5 JAK3 EXO1 AKT1 BMPR2 CD22 TSC1 KPNB1 NEIL2 PHB1 LILRB1 RPS29 CYP1A1 SLN PAF1 TLR9 JUN PNN TNFSF12 TIAL1 FCGR2B FDFT1 FGF4 PAK2 HNF1B TOX2 ATM GNB1 GNA15 AGO1 FBXL16 ICOS REV1 IRF4 MYO1B PCDH7 LTBR SURF4 DUSP11 MAPK3 NPC1 SRSF1 RUVBL2 BRCA1 VCP DGKZ FLT3LG CXCL5 EGR2 KDM4D TOP2A KIF23 LPIN1 LILRB4 E2F2 PPP1R1A POU2F1 AGA VTN MPZ ETS1 PSEN1 MSTN GNG2 ATP1A1 NAA30 UBA2 EIF4EBP2 BAP1 HFE DDX4 GPI PRKCE IFIH1 PSMB8 SUMO2 STAT6 NOTCH1 LAPTM4B NDUFA13 CIC SGPP2 MAP2K3 RPL11 PIMREG TSPYL2 RXRA MSGN1 CREBBP CH25H DNMT3B KITLG DCN PRMT5 LGR4 BANF1 KRAS TRAP1 MYC C1QA RIPK2 CLEC12A CDKN2B GRAP2 MCM4 ZC3HAV1 RAB2A GDF2 ABCC9 DRAP1 CD38 ZNF276 APOC3 KDM8 RPS18 TRIM38 PEAR1 RUNX3 MAD2L2 EFNA1 CITED2 BPNT2 PLA2G6 HDAC5 UHRF1 MDM2 PLK1 ACTR2 EIF4A3 CLCF1 RNF138 TREX1 PACS2 ZYX TSHZ3 EPO CMTM3 ARID2 F2 HOXA3 LILRB2 MARCHF6 ZBTB14 GPD1L GJA1 E2F4 PHACTR1 AXIN1 NCOA2 PRKAR1A COPS5 FABP2 PPP2R5C PIK3R2 CTSS DENR EPAS1 IL5 SCARB1 HGF UCHL1 HCAR1 VEGFD SOX4 FABP3 WT1 NR4A1 PIN1 LY75 FGF18 GPR55 IRF9 FGFR3 RAB1B EGR3 PCDH9 SEMA3C SFTPA1 VCAN G3BP1 TNFAIP2 XDH ITK BRAP TRIM21 LILRB3 LGALS9 STAR JAK2 FN1 STK24 BAG1 MANF PIM3 PKNOX2 TMT1A FCER2 CASP8AP2 PML CTCF KCND2 AKIP1 ARID3A RUNX1 FOXO3 SLC13A1 CTNNAL1 SLC35D4 POLR2A PIK3CD CCNE1 CSF3 FABP5 ZC3H12C CNTN1 IFNL1 HNF4A CYP27A1 ATF5 BCO1 EGR1 RRP1B BAK1 SRSF3 GPC3 PPARGC1A SNCA ADORA2A UCP1 INSIG1 SAMD8 SLC30A5 HSF1 SHC1 ABCB1 NEK10 ERBB4 OSM BCO2 MYL3 PLG EP400 PER2 PTGES GNA12 HNRNPU CUL3 RPS6KA2 GLIPR1 EIF6 TNFRSF1A CALCA VNN1 IAPP DLL4 COL1A1 NOTCH3 MMP2 TRAF6 PBRM1 HAVCR1 IL4 SLC5A8 HNRNPH1 TRAF3 DDX3X SLC1A5 APOE CD46 SH3TC2 KRT17 TAPBP TLCD3A STAU1 TRIM37 ADRA1B TOX PRDM1 PRKCD CLEC11A GABARAPL2 ZGPAT VAMP3 TREM1 ITGA6 MAPK11 RPS15 GPBAR1 BACH1 SPARC DNMT1 CDKN2AIP PRKD1 GRN RAG2 IL13 SAV1 SIGLEC7 DOP1B FGF10 ELOVL5 CDK9 KCNJ10 GLUL SIRT1 ZNF367 CCL5 SIM1 CASP7 FGF21 API5 ANGPTL8 KAT2A CKAP2L PTH TNFSF13B ELOVL2 TCL1A VHL ZNF768 PROKR1 CYP51A1 BCAS2 SWAP70 KLF6 CENPN USP7 CERK EDN1 IL32 PIK3CG CLEC4E TNFAIP3 CST5 PLSCR1 PTPRC PIK3R1 PDLIM2 SH3KBP1 LAMA4 IL11 KLF3 FOXL2 HDAC2 AGO4 HNRNPAB CBFA2T3 KDM3B NGLY1 CAMKK2 DUSP5 PRKCG GNA14 EHD1 YTHDF1 FLCN TGFB2 CHRNA1 FOXO6 EGLN1 MYCL DLX4 INPP5D TRIB3 RADIL IPMK PHF6 RAD21 LYL1 MED1 TNFRSF17 SPI1 PLIN3 HIBCH SOST CD40 UBA3 TNFRSF8 FASN AZGP1 MRAS KLB NPC1L1 CUL7 CR2 MEIS1 ID2 TCF7L2 KIT MYOD1 GSTO1 ANXA2 TWIST2 L3MBTL3 PRDX2 BCL2L11 MNT RNASEL TENM1 GSE1 RHEB ZBED6 UTP18 CCN4 AP2A2 SRSF2 SELP IL7 KLHL21 TRIM24 PLEKHA2 TRRAP ACOX1 PPP1R1B SMOC2 OCLN MFAP5 ENPP7 TSG101 IL2 NEK2 AIMP1 GRAMD1C MS4A1 CD59 MAVS KRT19 MSC RASSF1 SIN3A LEP TLR8 CD2 TDO2 UXT LEPR HMGB1 GNL2 MTA3 FTO PSEN2 ADRA1D IRF3 RHOBTB3 NFE2L2 NOX4 SOX2 TXNIP HDAC3 MAP3K5 FANCC KRT80 CCL4 INSIG2 PRKCQ SP3 PIWIL2 CYB5R4 BRAF PEX14 DDB1 DCTN4 BTK CCK IFT88 SF3B4 NRG4 LNX2 SUFU HES1 TROAP OSBPL8 TFRC ERBB3 TRPS1 TP73 CHI3L1 TAB1 CCN6 MAPT CFB NOSIP SMARCA5 RAF1 RND3 STAP2 MALT1 TAL1 WDR5 EXOSC10 RBM20 DDIT4 TEAD2 EPHX2 SENP8 SFRP1 FBP1 RXRB MAP3K11 MCM2 INPP5F PDCD1 ERN1 LLGL2 NAE1 NLRC5 RNASE1 DEF6 FBXO45 GPX1 BAD RALGDS TLR2 HBB IL27 USP8 PTPN11 CORT LYN ARHGDIA OSCAR PDGFB PCBP2 TAFAZZIN TYROBP NFKB1 OGG1 BIRC5 SYCP3 ELAVL1 HNRNPC CTBP1 IL17F CEBPD IL9 SST CCR1 IBSP C1GALT1 GNB2 ZBTB17 ZNF507 SEPTIN9 NTRK1 MYBL2 ADRA1A NPY BCAR3 TIFA LTBP1 GRK5 MCM3 BACH2 DTYMK GRIN2A TWIST1 POU5F1 SPHK1 CREB1 MTO1 UBAP1 NR1I3 ITGAL PNO1 UBE2O LCAT THBS4 IKZF4 HRAS SMC1B ATG5 PPARG IFNL4 CSNK1A1 S1PR1 HEMK2 MYL2 SEC63 CNR1 CCNG1 TWF1 SUMO3 NTRK2 PNPLA7 MAD2L1 PNPT1 RHOJ PRKCZ HMG20A TSC2 BCL2L1 CKLF FA2H SRF EGFR NKIRAS1 ANXA7 IL6 IKZF3 NR3C1 LETMD1 CD74 TRAPPC1 STAG3 CD200R1 NRG2 KLF9 CTDSPL HACE1 OGDH POLDIP2 PPP3CB CPT1B GNL1 HOXA10 MESP1 RTKN EEF1A2 PNPLA2 OLA1 PRKDC PTK2B SACK1A PAX3 UBTF DNMT3A CLOCK APOB UGCG PDCD10 TFEB TBX21 PRKAB1 GNAS EZH2 NACC1 TCOF1 PEBP4 PTGER4 HMGA1 AAMP IRAK1 DSCAM ETV4 ICAM1 SH2D5 SREBF2 IFNG STXBP1 IMMT LIMA1 OSBPL9 SYK BLNK NGF VDR STRA6 CXCR4 SPIB GADD45B ITGAV CD44 DNAH8 ABCB4 RRAD SMARCB1 LAMA5 ATF3 NODAL NELFA DKK1 JMY C3 BHLHE40 USP22 F3 MRTFB FZD9 GFI1 CRTC1 TBX2 HNRNPA2B1 IGFBP5 RRP15 LCK SIAH1 S1PR2 KLF1 MVK CTTNBP2 ANG SAPCD2 MEOX2 POGLUT3 IL1RN BDNF RGS10 YTHDF2 SOCS3 CXCR2 ECM1 HNF4G FXN ETHE1 EP300 SLPI BMAL1 PPP5C YAP1 LDB1 EXOC7 CLCN1 SETD2 PARP9 LMNB1 CYP2J2 WDR48 TFPI2 MAP3K7 RPS6KB2 GLI2 ING1 TLR4 CNR2 JARID2 NFKBIB IRF1 ACVRL1 LIF IL15 HDAC1 NCR1 FMO3 ANLN PRDM5 INHA FFAR1 PTTG1 GATA1 NHERF2 UPF3B MYB RNF181 PTEN DCLK1 NF1 MAP3K4 IL18 IRS1 NUMB NGFR LAPTM5 CERS4 ANGPT1 HHEX TSLP ADGRL2 TRMT13 AR CXCL12 ATG7 TNK1 RAC1 STUB1 DHX9 ULBP1 SKIC2 COL4A1 SLC25A4 PRIMA1 BIRC6 SAMSN1 ZBTB20 SIN3B MYCN CXCR1 HDAC6 CTBP2 APOC1 PLCD1 GAS2L3 F7 BMP2 ZNF710 PTGER2 IFNLR1 HTT GSTA4 PFKFB3 IL33 IKBKB MITF RBCK1 JUND SERPINC1 MMP8 RBL2 EN2 PTP4A3 DAPK1 VAMP8 LOX KCNE3 E2F6 CPT1C ZBTB7A RAP1GDS1 MAPK8 ZFP36 RB1 IL31 TICAM1 CEP131 NCOR1 ING4 H1-6 TBXA2R LY96 BACE1 CLEC4A XBP1 KCTD9 SESN2 ABCA1 PAK1 JAK1 IL2RG CAVIN1 COL18A1 C7 SOCS2 CCDC88C CLDN1 DBI ATIC HSP90AB1 IER3 MSLN THPO PPARD NFYB RBM14 GH1 UBQLN2 AVP DGCR8 APOA1 QKI TGFBR1 CPEB1 DUSP1 CYP7A1 CIP2A ARHGAP21 ISG15 AGER SLC29A1 TRAF7 ADD2 RNF34 FCER1G ACSL4 BMP10 GPR183 TPT1 NQO1 DBX1 DMRT1 NFATC2 PSMD14 CSF1 GNAQ ASPH BMP6 RALA NFATC3 HSPB8 CDC7 IL27RA DYNC1H1 HOXB4 STAT4 TRAF2 LRIG2 RUNX2 RFFL CIB2 HUNK OMA1 IRGM AIRE NQO2 IGFBP7 KEAP1 JAG2 PROC LIPE HES5 SPTLC2 PARP1 VANGL2 CD274 ITGB2 CIITA TXN AFP SIRT6 AIMP2 AFF4 SSTR2 TUG1 ZMIZ1 IBTK OGA SRI NRBP2 CD244 PRKAA2 RNH1 SRGAP1 HINT1 MAP2K6 IL10 TSC22D3 GFRA2 IFNA14 ID4 PIM2 RPS6KA5 GTF2IRD1 RNASEH2B MAP3K14 VASP MUC1 CLEC2A THEM6 DYRK1A LTA NMU TGS1 C5 MAP4K1 IDO1 H2AZ1 MEF2D TCF12 PDX1 PTPN2 ATF1 DKK2 TNFSF10 DSTYK CBX7 SHH UCHL3 PARP14 CDKN1B DPP4 NAB2 WNT1 RAP1A SENP3 SERPINF1 BDKRB2 YWHAZ SRPK1 YBX1 THOC1 ATF4 LAMTOR1 UBQLN1 FGF1 CDC27 CHCHD5 DEPTOR PEBP1 HELLS RELA FBXO32 ZBTB10 RALY ARG1 NELFE PPARGC1B CD180 EDNRA CREM LDLR CLU CLDN7 NRG1 SHBG SS18 TFAP2C ZNF598 CTNNB1 RNF187 SELENOS ILKAP ESR2 PCLAF E2F1 GABARAP LDB2 METTL3 BSG TCF3 EIF4EBP3 PUM1 APH1B CUL1 CYP46A1 FADS2 EIF4H ZBTB16 IL6R ELF4 SENP1 ARNT2 PTPRJ FREY1 FOSL1 MESP2 CD3E PCGF2 CD80 ATP7B IL1A PRAME ADAMTSL2 IDH2 NPSR1 DPH5 WWC1 GAST CHRNA5 CD28 GFRAL APOL1 COMMD1 ARRB1 CEMIP CLCN5 KCNK9 FOXO1 MBOAT7 CAMKK1 BRD7 SFPQ EPHA2 VIP SMPD3 HTR1E CSF2RB STK11 BAX PRMT8 GNAI3 SPRY2 TRAF3IP3 CENPU ID3 DLG1 PRKAA1 TP63 POR TRIP13 AGPS NSD3 FOXO4 NOD2 SLC15A4 KLK10 RPL23A OBP2B MTUS1 BNIP3L SERTAD1 JAM3 MKNK2 ELOVL6 SRPK3 MMP3 ITGB4 HSP90B1 TLR7 MAP2K7 FLT3 UVRAG NEU2 FUT7 ALDH1A1 TICAM2 TRIM28 SRC MAPK7 CASQ1 ACACA ZNF652 TGFBR2 HEXIM1 TNFRSF10D MMP1 MAPKAP1 CELF2 LGR5 GLI1 MED26 JAG1 NKX3-1 TP53 IRF8 MFAP2 CD70 MEDAG EIF4E CEL AGO2 NFYA PRODH CD247 PDK4 PRKACA RAD51 RABL6 MYO6 CNOT12 NSD2 IKZF2 LPL SMARCA4 GPBP1 CCR5 STK40 CORO1C ABCG1 F2R SAMHD1 ALOX15 KCNJ2 TP53INP1 PPP2CA LAMP2 MACROH2A1 FBXO44 HLX COL4A3 IL7R NKX2-3 ATE1 ZIC5 IGFALS RRAS2 SND1 BLACAT1 FOXC1 APC TSPO CBX3 FOXC2 CX3CR1 CDH11 SERPINA6 ILF3 G6PD TOLLIP IFNAR2 MYD88 EIF3E TFAP2A AGT C1QTNF2 ETV6 CDKN2A PIK3C3 NR3C2 OLR1 CMTM7 PIAS1 BARD1 RPL13A ACLY CD209 KDR IGFBP1 FFAR3 TUBB4A KDM1A NLRP12 ANXA1 BATF TEAD4 HERC4 GPAT4 ERCC5 PLN RBX1 HNRNPA1 RAD21L1 GCKR APEX1 AGPAT1 MAPK14 KAT5 FYB1 OTUB1 ERG CCN2 PRKAG3 TNFRSF13C VAV2 ICAM5 NLRP3 CEBPB HCRT PCYT2 FOXD1 LASP1 RBM39 EIF2AK4 CTDSP1 TRD SMAD2 GFPT1 CTPS1 DOCK8 NFAT5 SPOP RPS7 TGM2 JPT2 NANOG ANGPTL4 SLC6A1 BCL2 IFRD1 SUZ12 RPS6KA3 CCND1 PROK2 PEX5L TRG AIM2 CASP1 DDB2 IGF1R HERC5 KDM5A RAC2 SPRING1 LIN28A ATP2A1 BCLAF1 INS BEST4 CD40LG RORA PLEKHA1 TIA1 PRNP WNT5A HOXA5 RNF5 CLCN3 SYVN1 PTN CLDN4 ABL1 PMEPA1 PPM1D CIZ1 E2F3 CCND3 MSI2 CD14 MSR1 IKBKG FLI1 SP1 TLR3 ACSL1 IL17A TXNRD1 MAPKAPK2 PSME3 RAB11FIP1 STING1 PBK HOXA7 NPPB PSMC1 ARHGEF2 VAV3 WWP2 ESRRA TLN1 MXI1 PRKCB NFAM1 FKBP5 CCL20 KLF5 S100A4 CCN5 AIP ACAT1 TGFA MTOR FUS TUBG1 DDIT3 HOXA9 ELK1 ACTL6A STAB1 CAT TJP2 GHRL CD4 SCD OVOL2 HNRNPD RNASE2 ATF2 ALKBH5 GRAMD1B MKI67 STK17B FDX1 TP53BP2 DICER1 FEV PARK7 USP28 RNASEH2A HMGB2 CENPO BRD4 CD53 RIGI USP13 AGTR2 MLX CD24 SMAD4 RBPJ TREM2 CDCP1 TFE3 TSPAN8 BTG1 SUMO1 SEC23B IRAK4 PDPK1 PLD1 FGFR4 MAFB EIF4G2 TEAD3 IL12A ATP8A2 MAGI1 TEAD1 TP53BP1 ADRB2 FOXA1 HMGXB4 WNT3A BLVRA ATOX1 ORMDL3 ARHGDIG NDRG3 JMJD6 STIM1 VEGFA DYSF BIRC3 HBEGF SOCS1 INTS11 ETV5 CDC73 BLOC1S6 RPL22 AMFR BCL3 SMARCC1 TGFB1 RPSA STAT2 PDK1 ATXN2 AKR1B1 STEAP3 ARID1A TXN2 FABP4 BCL2A1 CCN1 TTC5 PF4 INHBE MELK CYP19A1 MKNK1 C3AR1 NSRP1 LMNA PRKCI RASSF3 USP18 RETNLB USF2 ACKR2 CDK4 PIM1 MAOA RAG1 IFNGR1 SLC25A33 FURIN ELL2 MGA IL9R ERCC4 RB1CC1 PTHLH PIERCE1 PLAUR GDF15 DNAJB4 ZEB2 MET TNF MXD1 MBTPS1 TNFRSF9 SNX27 RPS12 RPLP2 BUB1B EGF ESR1 GPRC6A IGFBP3 THBS2 CDK5 WTAP MAP4K4 CASR CYB561A3 CAPN6 ITIH1 TBP MAPK6 MEF2A PTP4A1 SERPINE1 SUPT16H USP24 SMPD1 CUL4B EIF5A2 KLF4 HMOX1 MED12 RELB ZAP70 GIP PSMB9 LACTB PER1 DAXX MAP2K1 PAX5 FBXO42 NOTCH2 TARDBP CREBZF IRF2 LHX1 SALL4 E2F7 RCE1 ADM ERC1 ID1 ITGB1 PPRC1 AURKA SCAP DIO2 CD276 CHRNA3 LIMS1 TBX3 KIF4A CBR1 CSNK2B CDC25B GNAI2 ELK4 CDK19 ERN2 TRADD E2F5 TMTC3 BMI1 BANP RFC4 PDE8A EFEMP1 CDK6 GPR34 CTLA4 RAI1 FAM120A REL LMO2 AHR VIPR1 GABPA USP11 RPL5 ACSS2 CTNND1 ZNF395 ADCYAP1 BCOR ROR1 SATB1 MAP3K8 TRIM67 FCER1A AGO3 GSK3B PTTG1IP SBDS EIF3I RSF1 EZR RBM5 BTC ACACB PRR11 ZBP1 SOX11 CRP FOLR1 NCOA3 ERBB2 PHIP ITGB3 HNF1A THRAP3 NONO YY1 ITGA11 MTDH ANGPT2 TYK2 LRBA SPZ1 P2RY2 NPAT CLIC4 IL25 KDM5B ITPR2 ECSIT FOS IDH1 NR1D1 ESRRB POSTN GON4L MST1R FGFR1 NFATC1 GAPDH NDRG2 NDRG1 TCF4 IL1R1 GPC6 RET STS SHOC2 CLDN3 WBP2 IFNE CERS3 SAA1 NSUN6 UBR5 YBX3 FLT1 USP14 PDHA1 HSPA5 AGPAT2 TET2 MAPK1 RNF139 ATAD2 KLF2 TAB2 FADD PDLIM1 CXCL2 IGF1 PRKCA ETV3 PSMD7 ETV1 SPHK2 BPIFB1 NR1H3 ADGRE2 IL24 SKP2 CFL1 AKT2 APAF1 LRRC8E HNRNPF CDKN1A IKBKE PIK3CA SMC3 JUNB TRAF5 BOK TNNI3 THAP11 IRF7 NRAS NLRX1 COMMD7 HNRNPK RFX5 MAFA GABARAPL1 PLXDC2 GPER1 SREBF1 FGD3 SLC12A6 KAT2B MRTFA SETBP1 CDC42 SPNS2 GAS2 ZBED2 EXT1 RHOB PARP2 TNFSF14 NEK7 EIF4EBP1 TAGLN3 EPHB1 ZBTB33 EEF1D HSPG2 CRBN NCSTN CHUK SLC39A9 PRL HJURP CYP1A2 TNPO3 CX3CL1 ANXA6 LSS HYAL1 CSDE1 STK26 UBD H1-2 MAGEA11 GCG NUPR1 IFNA17 MAP3K1 PREX1 IL1B ZFAT ISLR CHD1L UMOD PFN1 SMARCA2 CANX IL10RA ME1 BCL6 FOXM1 BCAR1 USF1 ENPP2 SMO DAB2IP TPH1 RGS1 NFKB2 GFAP SP110 HECTD2 AREG CLPP CCNC TIRAP HIPK2 N4BP1 CEBPE GATA3 IGF2 EIF2AK2 PAX7 RELL1 STAMBP PSMD10 NAALADL2 FASLG CSNK2A1 CHD1 USP36 CNOT7 RAP1B POU2F2 CPEB4 SP2 MORC2 FBXO22 SMC1A CLEC7A STX18 IL12B MMP12 ATN1 ADAM17 PRMT7 ADAR INSR RPS6KB1 RHO IFNAR1 NFIL3 MIF PTK7 MRGPRX3 GAB2
Column: elife-100197-fig1-data5.xlsx-NonSibT21_Upstream_CAvsCtrl-Upstream_Regulator

Genes (2071): STAT6 RAG2 CEBPB KDM3B MLH1 TH TRIM21 OGA MYRF RELA WNT3A PLAAT4 EIF2AK3 GPR183 CLPB SOX11 SRSF5 WDR77 TNFSF12 NR1D1 MAF IFNK PKNOX2 TIAM1 C1QA LAMB1 PELP1 PTBP3 ZNF217 GADD45B GSN SENP1 TBX21 ALDH3A2 PAX4 IL11RA MOG NRP2 ZNF382 DHCR7 CDKN2A NUDT22 LEPR IL5 DYRK1B HOXD10 NCOA3 PIK3CA CXCR3 JUNB TNFSF13B NGLY1 MXI1 TAF6 CNOT12 LTBP1 ZMAT3 IRF8 POU5F1 GABARAPL2 LETMD1 ZYX RAB2A SP3 ZIC2 C9orf72 SREBF2 IL32 BCAP31 CCNA2 IL2 DLL4 VTN UGCG EGLN2 HIVEP3 IL19 RAB7A CDC7 ST6GAL1 PHB1 USP22 PIK3R1 GTF2F1 TNFRSF10D ARNT2 NDRG1 PRNP PNPLA2 FGF18 GFAP SPRY2 ITGA5 MESP1 CASR GNB2 UFD1 SERPINA3 IL7 FMR1 STUB1 CHUK RPS15 CYP11B2 WWTR1 CISH RAC2 WNT2 HMG20A IL3 PRDM1 FUT7 FLCN ZBED6 HNRNPF MARCHF2 ATF1 CKAP2L STAU1 EFEMP1 TRPS1 CIZ1 PNPT1 HBB THRAP3 MYB CHRNA3 GFRA1 FOXC2 FGF10 PGR RARA NRG1 RASSF1 SOX2 BTNL2 TGFA CYP4F2 STAR WNT1 IRAK1BP1 DCX PGF ABCB1 CHIT1 BZW2 SYVN1 HGS GPR132 NME3 HDAC1 DRD5 LILRB1 SMARCB1 FBXW7 CELA3B FES PRKCI SMAD7 MAP4K4 NEK2 TRIM38 UBD PPM1A GAB2 NOX4 FAS PRKAR2B ZBTB7A PALMD SAMHD1 PROM1 JUND SLC2A4 LGALS3BP CFL1 ZDHHC3 APP SETBP1 POR NACC1 YARS2 NUF2 VHL MBTD1 TBX2 MPZ RGS10 PCGF2 IGBP1 MAP3K1 CFB LSS GNA12 MXD1 ITCH ETV1 USP11 SRSF1 ELMO1 LIMS1 GCG DPH5 NME1 HNRNPA1 CSHL1 TOB1 PPOX IRF7 RNF181 ERBB2 TRAF7 CDC42 EIF2AK4 CDH1 NONO CNTNAP4 H2AX RICTOR HNRNPA2B1 TLX1 IFIH1 TLR9 GTF2H4 RPS6KA4 RNF5 BCL11B CX3CR1 TNF GNL1 CSF3 DLG1 STAT5A LTA CCR1 MFAP5 SP1 HIVEP1 CARD8 EP400 IL9 UPF1 PLAUR BCL2L1 UXT SS18 CRLF1 CBL CMTR1 SMOC2 TRD LAMP2 ETHE1 CD4 IRF2 SH3RF1 PCM1 SUMO3 SDF4 RAN GRN MED13 MN1 CBFB NELFE PPARG SAPCD2 DYNC1H1 SLC16A1 MYC ADCYAP1 CHRM1 SH3TC2 PDPK1 RPS6KA3 PRKDC UBQLN2 INPP5F NUP62 REL PRKCD USF1 ULBP2 PACS1 TWIST1 NEK7 CYP7A1 E2F2 SMPD3 TRA2B AKT2 EDN1 MTDH BRCA1 GATA4 HDAC6 CA9 DHCR24 CD38 TPH1 SQSTM1 JAG1 EGFR RYK NOTCH2 HOXD13 ERBB4 PPP1CC DDX5 FASLG IL36B NPC1 HSPG2 PRKAB1 WT1 CCL20 LATS2 TXNRD1 CD53 TGFB2 RC3H1 ILF3 HMGXB4 DUSP11 SEMA7A CCND3 CDKN1A SPIB IL4 CTNNB1 CYP1A1 RHO MYO1B APOC1 EGR2 CEBPE E2F8 EBI3 CHCHD10 TYROBP NFATC1 ZSCAN4 CD247 NRAS TNFRSF18 BARD1 MKNK1 OVOL2 APOA1 PLCG1 CHCHD2 TGFBR2 CNTF CLK3 S100A6 IFNA7 NUS1 CLCN5 ALOX15 TOLLIP DDB1 NEK6 PTPN6 XCL1 TP53 TNFRSF17 USP7 CDH11 CBX5 NFU1 STX18 CXCR4 ULK3 ACSS2 HSP90B1 PGLYRP2 LPCAT3 SOCS1 FLT3LG SMARCC1 HEY2 WWP2 CCDC134 CREBZF ELK1 STAT3 NFE2L1 TMBIM6 ANP32E CXCL16 APOE STIM1 EPHX2 LAPTM4B BAP1 FOXM1 HMOX1 MYCBP2 NFKBIB IRF4 ABCB7 PBLD TNFRSF13B HOXD12 ADRA1A NMU ARL4D DDB2 NFIC SOCS7 CREBBP EXO1 DDT IFNGR1 USP2 EIF4EBP2 ZAP70 NCR2 TMT1B IL18 PPDPF ITK IFNA14 SELP ELOVL5 RNASE1 GPS2 OSCAR NFAM1 MCL1 GABPB1 NOS2 MBP OTUB1 MET CDK19 SUCNR1 SCARB1 CD14 AK4 CD70 PSMB10 STAG3 NFKB1 TBXA2R TEAD2 IL2RG BCL6 SMARCE1 PDK1 IL23A LMNB1 TRIM29 BLNK CDK5R1 SMAD4 TCF4 COL6A3 SLPI RAD50 IL1RN A2M IL15RA OVOL1 SLC27A5 KLF3 ZBTB16 FGF21 HSF2 TLR5 BMP10 DDX19B TGFBR1 KDR CENPN EPAS1 INHA SEL1L EFNA2 CGAS CEMIP SNF8 C3AR1 G0S2 RUNX1T1 CASP4 RGS2 MMP14 ARNT NPLOC4 JUP TBP XDH MAP3K14 RDH8 ITGB2 UCHL1 TEAD1 ID3 PIK3C3 EGR3 IGFBP1 ATP8A2 LRRFIP2 SNRPB KISS1 FLI1 CTNNBIP1 H1-6 EGR1 ERG IER3 GAPDH SFN ETV6 RAP1B ARRB2 TICAM1 HSPB8 DPP4 USP38 SASH1 TNFAIP3 SYK TASP1 TRAF2 FZD7 CD27 RPL13A PIWIL4 PRKAA1 RASSF10 CEP131 PPARA STAT1 CKLF IFNA2 SHC1 CD200R1 PFDN5 GCH1 TRIL ALDH2 MED1 SPP1 LDHA IGF1 ZFP91 IL6 PIK3R2 MIF RYR1 STEAP3 RAP1GDS1 AMFR CAVIN1 ARHGAP21 PIK3CD CEBPD LNX2 VIRMA DUX4 NNMT SFPQ GNAS MSN BRD2 IFNAR1 PTP4A3 XBP1 IPMK ITGB3 USP9X TLE3 E2F1 TXNIP FANCC SFTPC TGFB1 CRP ATM GNA15 ESRRG CAMP EGFL7 IAPP IFITM3 CIP2A IFNAR2 VEGFA PKM NDRG3 ATN1 GFI1 BBS4 SERPINB3 PIP5K1B LAPTM5 CNR1 FTMT MECP2 IRAK3 NCR3 FOXP3 PPARD DOCK8 CLEC1B TNFSF14 SPATA2 PLA2G2D H1-2 ETV5 CHD8 CEP120 DUSP5 FOXF1 GLI1 TPT1 FZR1 TCF7L2 L3MBTL3 IL10 SHMT2 HNF4A CDK12 CLIP1 PROCR MAPK7 MCC PIK3CG BMP2 SOX18 RRM2 RPS6KB1 PTP4A1 CMTM3 USP39 IL36R CCL3 CEACAM5 NQO1 NPFF GPS1 MMP8 FXN PREX1 PREB GSDMB BTRC IKBKE KLRB1 NCSTN ISG15 TGS1 CALCA SLC40A1 MYH11 ACTG1 UBA2 NELFA RHOA CKS1B CLU STAB1 NRF1 NFYB PRDM4 TRPC4AP MYCL MMS19 CLDN7 ADRA1B TAB1 BCL3 BMPR2 SIX1 COPS5 USP18 CCL3L3 CADM1 GALNT2 MAVS POU2F2 ATF5 PROK2 THPO LYL1 SRPK1 CPB2 TWIST2 VEZF1 NUPR1 TFAP4 SGPL1 EIF4E GADD45A ITGA11 BHLHE40 FANCE TSG101 MFAP4 FDFT1 PSMC5 UBAP1 PPP2R5C E2F3 TRAP1 SENP2 PLAG1 RBCK1 DNAJB11 PEAR1 SPZ1 BANF1 KAT5 FOXA1 BCL2A1 HINT1 MGA PDGFB KITLG UCP1 TIFA PON1 ADAM19 NPAT IRF1 SLC30A5 BPIFB1 PIMREG F13B MAPK1 GTF2B LECT2 MAP2K5 PLEKHO2 RUBCN CD2 WTAP PRDX5 LGR5 S1PR2 RSF1 BMAL1 SIX2 RNF138 GMFG CSE1L HAX1 IGFBP3 PRR11 RANBP9 NKX2-3 RAB7B ARFGEF2 IL33 TAF12 PRAME RAF1 OPA1 MAPK11 BRAF INSR ICAM5 RETNLB APH1A RRP1B HMGCR DGKA MLX SIGLEC1 ZC3HAV1 ADIPOR1 CORT IMMT ATP5IF1 MYOT CDC6 ADORA3 IFNLR1 LYN CC2D1A CANX PLA2R1 PSME3 TXN ZBTB7B BARX2 TENM1 AGO4 ZFP36 PI3 CEBPA UQCC3 FGR MAPT TLR7 CDX2 PTGS2 PRKD1 JAK3 RAB4A PRDM5 ESR2 BMPR1A BOK MGAT5 IDH1 SLIT2 FGF19 NANOG TREX1 ERCC3 PRKAG3 IFT88 EIF3M CST5 THBS4 PLAA PRKAA2 ARID2 BNIP3L AREG STAT4 VCP CDK9 PTTG1 TAF4B SHH MYO6 CCN2 UHRF2 C1GALT1 POLR3G ESRRA GABARAPL1 PARP2 LGALS3 RUVBL1 PRKCQ GNAQ CDH2 TARDBP MAP3K3 MMP7 TRADD TIMP3 PTHLH SMARCA4 ANG UPF2 MSC RAC1 RAB1B ERBB3 ZEB2 NRG2 FH VDR ATP2B2 ATR BAX THRB SLC29A1 SLC22A5 TAFAZZIN TCF3 WBP2 GRIN2A LACTB ITGA9 RPS6 GPD1L EIF4EBP1 KDM8 PRL CCN6 VAV1 MARCHF1 ITGB4 PPBP TRIM72 CCR8 REV1 HCAR1 QKI SSRP1 TRAF1 CGA COMMD1 DNAJA3 LDHB IDH2 HNF1B RPS7 MECOM BTK MACROH2A1 UHRF1 TRIB1 IRGM BSG EPO ABCA1 FN1 HEXIM1 MYOD1 SELENOP RUVBL2 KRT5 SENP3 TSC22D3 TREM2 TARS2 DMD CYP2J2 HYAL1 PDK4 SAFB IFIT2 PTH SH3KBP1 NPC2 ELP3 ETV4 NODAL RYBP CUL1 RBFOX2 ST8SIA1 TBK1 KLF15 RBX1 TFE3 CLUH SATB1 IRF2BP1 RASSF3 CTNNAL1 RELB EFNA1 CCR5 SOX1 FAT1 IKBKB LILRA5 AIM2 RIPK1 SELPLG DIDO1 CYP51A1 PIWIL1 SREBF1 ZC3H13 CD24 AIMP1 B3GALT2 IL17A HDAC11 CTSK TFRC SOX5 TBX3 SPRING1 AGT EIF2AK2 FBN1 TOR1AIP1 MAPK3 IFNA21 GTF2F2 ORAI1 FOSL1 RBM14 ARL5B F2R HJURP HIPK2 CDK6 NR3C2 ACVRL1 FGD3 ACTL6A NTRK2 TNFRSF11B CMKLR1 RXRB IKZF2 N4BP1 UBR5 AAMDC ZC3H12A PRELP HSF1 MKKS GNAI3 PLAGL2 RIPK2 USP8 SIRT3 CYBA ALKBH5 LIPA ANKRD17 ILK SHOX B2M MAPK13 IFNA5 MDM4 TP73 HLA-G SESN2 ULBP1 RELL1 NFYA CCND1 HAVCR1 OGT DRD2 ECSIT GABARAP EPHA2 ADRB3 THOC1 PTGER4 PDX1 NDUFA13 PPARGC1A TIAM2 GATA3 ASXL2 MAX DNMT3A LONP1 NGF MBD1 SPDEF ANXA6 RAPGEF1 MELK RHOJ CITED2 ERN1 BACH2 RTN4 RHOH TOP2A BIRC5 DSCAM KLK1 SMC1A HDGF FGFR3 RARB SPI1 NOTCH4 BACE1 KRT17 PRKCA TLR3 LEP NRIP1 ERN2 EZH2 LIPE ATP7B NAMPT PFKFB3 FHL2 SRF CDKN3 CD40LG WWOX MEOX2 TRAF3 TNPO3 NR4A1 THBS2 VLDLR KLF1 MBOAT7 S100A16 ARID1A ID2 NEU1 SOCS3 POLR2M NPM1 RCAN1 IFNE JMY ZNF507 PARP1 ACOD1 LAMA4 CIC VIPR1 RAD21 ZBTB10 ELAVL1 IRF6 MAPK14 NFKB2 DYRK1A COX6A2 LRIG2 EGLN3 RBM39 SPNS2 TSPO CD244 ATF6B TFPI2 LASP1 RORA OXT CPT1B RIGI CUL7 CLCF1 PARP9 UPP1 GSR NAE1 NFE2L2 HNRNPAB POGLUT3 NR4A3 CD274 ACTB POU2AF1 CTSS TLN1 NLRX1 TRIB3 TAF1 BIRC2 CHFR IKBKG MANF IL4R MDGA2 CDKN1B CTLA4 MTBP AHR CYLD PAX5 IGF2 PDCD10 HDAC2 RASSF5 KDM5A PRKG1 FBXO32 RUNX3 SUZ12 MTA3 TGM2 CTBP2 HCAR2 GNG2 SDC2 A4GALT SERPINE1 MAP3K5 ANGPT2 NFAT5 IL24 ELL2 ABCA4 ADAM10 CLIC4 PIM3 FGFR1 PRKCZ TAL1 S1PR3 PPP1R1B CUL4B MUC1 GNA14 NLRP3 TNFRSF13C ETV3 HGF TRAPPC1 HNRNPH1 KLF5 HOXA10 SIRT7 S1PR1 TGFB3 NEDD8 PCDH10 PSEN1 RUNX2 SENP6 IL13 MAP3K8 STK26 RABL6 MRTFA OSM OBSCN SLC25A4 TFAP2A HRAS LILRB3 GPR174 CREM EZR MMP3 ZNF503 HMGB1 BCOR ZRANB1 SPHK1 HERC4 BACH1 ELK3 FOXO3 CLEC2A ATG5 TRPV2 RNF187 NSD2 GAS2L3 OMA1 LDB1 PLA2G6 MNT SRSF6 NFKBIA HNRNPU RBM4 DUSP1 TNFSF9 ONECUT1 CLPP MAGEA11 GH1 NUDT21 NFIX EP300 IL1B TOX2 F3 KDM3A NEUROG1 RB1 RBM5 KRT19 MSR1 CTSB OGG1 SORL1 DYSF ITGA6 ANGPTL3 TLR4 VNN1 NEIL2 ANXA1 MTUS1 FADD UMOD BRD7 NCF1 CHKB EIF2A SLC2A3 RET FOXO4 TP53RK NPPB SMAD3 RND3 TNNI3 STMN1 MMP9 RAD51 YY1 SBDS GCN1 TPPP2 IGF2BP1 CYRIB STOX1 CAT IRF3 CDK2AP1 HIF1A CMTM7 PLAU F10 PLG PARP14 METTL3 CD276 SERPINF1 APEX1 EFNB1 USP19 CLOCK OTX1 BAK1 SKP2 AKR1B1 NCOA2 SRSF2 HNF1A IFNA10 GPR151 BCL2L11 BGN TSC1 PTK2 CBLC TNFRSF9 COPS8 CCL11 HELLS CIB2 ATF6 CREB1 RNASEH2B VEGFC FEN1 ATP6V1C2 E2F6 ZHX2 PIN1 STAT2 LTBR FGF7 GTF2H1 YWHAZ GLI3 TASL RTKN IL6R ORMDL3 ARID3B IL27 CSF2RA TET3 ARHGEF2 HOXA9 KLF2 GGA3 SMYD1 IFI16 MEF2D NLRC5 CHRM4 ELP1 LIF RNASEH2A TRIM2 CLEC12A NOC2L ACLY TRRAP WNT5B RETN ACSL4 PEX5L LMO2 NELFB GLS NHLH2 SLC6A1 EIF5A2 MAOA INSL5 DIABLO GJA1 COL18A1 BCAS2 ADGRE2 PTPRR SMC3 MYOC ROR1 CDK3 SIRT1 IL25 SASH3 TRIM37 SIN3B AMELX OBP2B CCNK YTHDF1 KMT2A GON4L OAT NRG4 MMP2 KCNJ2 CD160 FCGR2A PTGER2 IREB2 CDK1 HOXD8 RCN3 ING4 BCL10 LCN2 CNGA3 TMEM79 KLK4 LAMTOR5 WNT5A TIAL1 TRAF6 HLX CHEK2 TEAD4 AKT1 GPX1 PUM1 IL1A AURKB HMGA1 MST1R SRC FOXP1 CBFA2T3 UBA1 CD28 NGFR TNFSF13 IL7R SERPINC1 MAP2K7 MYD88 EDN3 SCD MAP2K1 KL CLEC11A UBE2K ZBTB32 RBL2 SLC35D4 IKZF1 CD46 PTPN2 ATIC SEC22B FOS ZBTB17 DCN SMAD1 GCLC GATA1 SACK1A MALT1 DRAP1 ORC2 KDM1A CREB3 CXCL12 JAK1 PIM1 SIGLEC8 PEX5 NSUN6 BMI1 ACOX1 ARL6IP1 PAK2 PDE4A RPS6KB2 PKD1 ALB CD80 EBF3 OSMR TCOF1 CUX1 SFRP1 GDF2 IL12A DEK G6PD STAG2 SERPINB2 VCL ZNF395 DPYSL2 EGLN1 PHLPP2 NOTCH3 MBD2 PAF1 MGLL HIC1 RBM3 LARP1 INSIG1 DDIT3 TSC2 THEM6 CD86 GRK2 PMP22 CSF2 FDXR LHX1 HOXD9 HDAC5 MBD4 DDIT4 MMP12 PHF8 TFDP1 JARID2 BAG3 L2HGDH TNFSF10 LEF1 BRD4 GGA1 YBX3 EFNA4 CCAR2 IKZF3 C3 CXCL5 IL15 TRPV4 ARHGDIA SWAP70 FAM3C NCF4 AGMAT MAP2K4 ZBTB48 ABCB4 EHD2 ADAM9 IL12RB2 IL18R1 H2BC17 HECTD2 TELO2 HLA-E SMURF1 LCAT CKS2 AKT3 SLC9A1 PHF10 MRTFB DUSP4 IL21 TPP2 MYBL2 BMP7 MYL2 FURIN HTT DENR USF2 SKIC2 DCLK1 CX3CL1 LRP1B BICD2 AFF4 GDNF TP63 ID4 SPTAN1 HDAC8 IL36G NKX3-1 F2 MFSD2A TET1 ENPP7 MYF6 LAMC1 CD3E SNCA LAMA5 RUNX1 HOXA7 PPP1R13L MAPK8 NFATC2 UBA3 PPARGC1B APOL1 IGFBP5 NLRP12 UBA7 STAT5B MGAT1 COL17A1 ETS2 NCR1 LDLR PSMB9 LPIN1 H2AZ1 ANLN C5 GADD45GIP1 PTK7 SMARCA5 WLS TLR2 ABL1 CCL5 CCNE1 ACKR2 PTBP1 JUN KMT2E HEMK2 PRKN IFNL4 E2F4 THAP11 GPX4 SCAP FERMT2 PCSK9 E2F5 NF2 BAG2 CXCL2 PPIF LIN9 DOHH FLT1 MBD3 PLK2 FOXA2 FLT3 PDCD1 CCN1 CTCF ADNP NR0B1 CRBN TFDP2 HSPA5 ANKH EDEM1 GPX5 NR3C1 ILKAP CIRBP NTRK1 SERPINA6 CAPN6 KLF6 CHEK1 PTGES TRIM24 SNAI1 PHF12 FDX1 PCBP2 ANXA2 FOXO1 HOXA3 UTRN NCOR1 IRS1 NFATC3 AURKA HOXB13 ATF4 RPSA CELF2 RB1CC1 MAGI1 APOC3 HIBCH CDK5 CNOT7 FOXC1 SPOP COL4A1 HAVCR2 SMC1B SUPT20H CUL5 TOX MTOR PLCG2 MCAM ING1 ADAR S100A8 NQO2 TNFRSF8 AIF1 TMEM164 NUCLEOLIN PIM2 ELOVL3 DLST SMPD1 LPA CDKN2B HEY1 CXCR2 GNAI2 EGF ZEB1 CSF1 LGALS1 POLDIP2 TRIM28 ACAT1 EIF3E TAS1R3 CYP46A1 MTA1 CD40 CYCS PTX3 ARG1 MAP3K7 RBPJ ABCG1 E4F1 UBE2E2 MDM2 FSTL1 TRAIP FGFR4 EIF6 NEK10 EDNRA TCP1 RAD21L1 OGDH HSP90AB1 PLK3 GDF9 APC BTG1 PDE8A IRF9 CELF1 RLIM ELF4 ACACA PRKCG TRB PANX1 PAX3 TAF1D PROC MEIS2 TFEB PNO1 TLCD3A ATF2 IRF5 CYB561A3 F13A1 FGF2 AGPAT2 ITGAV KCNIP3 MYH9 MS4A1 TET2 NOSTRIN YAP1 MTLN SLC39A9 ITGB1 TAF1C ERVW-1 CARM1 PHF6 SRSF3 SIRT6 PLN NOTCH1 AR NDN MARCHF5 SPHK2 ZNF652 PRMT5 GSK3B GAST ITGA4 IFNL1 KDM4B GSE1 PAK1 LCK IRF2BP2 HPSE PAX7 MYCBP STING1 RBM20 FOLR1 CIITA MCRS1 DAXX MMP11 TERT ATG7 RASSF6 MFAP2 FAM120A ADAM17 SP110 ATF3 DKK4 BDNF FABP3 SAMSN1 KCNA3 CASP3 CDK4 ARID3A ANGPT1 TIA1 FBXO42 LLGL2 PLD1 EBF1 SMARCA2 SLC15A4 KLF11 SPON2 STK11 CEMIP2 JAK2 ORC1 IFNA4 RACK1 SETD2 SLC13A1 KIF3A ITGAL TCF12 SGPP2 LMNA PPM1B CASP8 KLF4 E2F7 ADRA1D NPSR1 CSF2RB SND1 ITPR2 FAM117B NXF1 PSEN2 PHLDA1 KAT2A ZNF365 MFN1 INSIG2 PTP4A2 ZBED2 IDO1 TXN2 PRMT8 CCL2 RGS1 KIT SPARC UBTF PURA LGR4 SOCS2 IFNG ASCL2 PINK1 IRAK4 STARD5 ACO1 SMAD2 TWF1 CHI3L1 TFF2 ATXN1 RIPK4 IFNA6 ATG16L1 LRP1 GSTO1 SELENOK CSF1R DLX1 TKT ZNRF3 GABPA CXCL8 MBTPS1 SALL4 TRPM7 MPST ERCC6 CLCN3 IFNB1 POU2F1 DMRT1 SPTBN1 TREM1 IGF1R BCL2 RORC PAX6 KMT2D CRY2 MYCN KEAP1 CRY1 COL5A1 YBX1 INS PTPN11 CD44 MASTL SERPING1 ARSA TNFRSF10A CTBP1 PLK1 HSPB1 DGKZ SIRT2 NELFCD PTS PEMT SAFB2 GLI2 PADI4 SELL ECM1 MFN2 WDFY2 PCLAF ROR2 HNF4G ICAM1 PTPRC FLNA CYB5R4 CCL19 ADORA2A FANCD2 TYK2 RPTOR PRKCE MED28 EEF1A2 ZNF768 CSNK2A1 CHD1 ESR1 TP53BP2 DNMT3B PHACTR1 LAS1L DPY30 ETV7 BLK PNN BIRC3 RPL22 EHMT2 NRP1 PBRM1 RNF216 MUC13 RBL1 HIF3A MAGI2 S100A9 ENG SHF VCAN DKK1 PML CAV1 PCYT2 FOXF2 BBC3 BLVRA CREB3L2 PSMD10 STK40 RRAS2 KDM5B PTEN FUS PTPRJ FGF9 SOD1 CENPU ETS1 IL12B MSTN GPR55 IL27RA ARID5A FYB1 NOD2 ANXA7 KNG1 PPP2CA MAPK9 CENPO CDK2 MYL3 TNFSF11 CH25H LPL ZC3H11A FCER1A BAG1 PF4 MUC3A CYP19A1 POLR2A CD5 PHIP ACKR3 FDX2 EIF4G1 MTTP CCK ADAM15 SOX4 DDOST NOG PTGS1 MITF GPER1 NR1H3 CIDEC PPP1R14B FGF1 MAP1S CHD1L CCDC80 FREY1 LAMTOR1 GNB1 DAB2IP RXRA SSTR2 TSLP MMP1 KRAS SF1 TNFRSF1A MSX2 ACSL1
Column: elife-100197-fig1-data5.xlsx-SibT21_Upstream_CAvsCtrl_24hrs-Upstream_Regulator

Genes (498): ACTR2 SLC12A8 CD226 ZNF718 ZDHHC20 ABCA9 LGALS8 ABHD14A CYBC1 RIDA RWDD1 ERCC1 MVD PTK2B LRRC37A2 RRP12 NRSN2 MLF2 PARPBP GPRASP3 EXO1 BACH1 ZNF558 RNASET2 DHRS4L2 CAPRIN2 TUBD1 GTF2H1 DICER1 RARA KANK2 LIPT1 ZNF773 IMMP1L INTS11 TMEM218 SPATA18 TMC6 RCC1 TAOK3 KCTD21 ARV1 NAB1 HPS5 TSTD2 UBN2 ERMP1 NPIPA6 TATDN1 KRABD2 IRAK4 TCF7L2 GIGYF2 PIGN LRRC23 IFI27L1 TASOR2 MACC1 DGKZ CD53 BIRC6 TEX9 MCU PUS7L CPT1B CCND3 CAB39L BTRC SEPTIN2 MTO1 CD160 UNC5CL EIF4G1 ANK1 ATP7A ARPC2 NCSTN ACAD8 NASP ABCB8 PHACTR4 SPATS2L ASXL1 ITGB4 ZNF600 BTBD19 R3HCC1L BCAS3 ZNF23 NOC4L CANX CPNE1 AIDA TRO NPM2 LRRC8D CDKL1 MBP TATDN3 L3MBTL1 TMC8 TROAP MAX TRPM2 OXR1 RANGAP1 SARS2 CFAP46 SFXN2 CTSC HELZ2 DPH7 DAP3 TIMMDC1 GRIPAP1 ZEB1 TPK1 CEACAM21 RPS3 ATXN2L HSF1 FKTN SH3BP5L WDR45 LEPROTL1 DOCK8 C9orf78 SCAMP5 SLC27A5 MCOLN2 UROS CSNK1G1 MCTP2 DZANK1 CAST GOLT1B SLC22A1 CNOT2 SLC16A6 SORBS1 PCNP SEMA4F DGKI TRPC1 C1QTNF6 ARB2A TYMP IKZF4 DPAGT1 CD44 ECSIT NFRKB RHBDF1 SMARCA2 FANCA SPATA7 NUDT7 ELK4 OPN3 NIPA1 LMF2 ADPGK SIRT3 SDF2 SQOR ZBTB7B SLC68A1 PFDN5 TRPV1 KCTD7 ZNF506 FAM151B THEM4 HARS2 LEF1 CELF1 DTX2 FAM194C IL9R RBPJ ZSCAN31 MROH8 MLLT10 POMT1 PLEKHG7 ZNF880 DUSP18 UTP4 HPS4 TRAF3IP3 DPY19L2 SAXO4 IRF3 NEK6 DSE EEF1D CPS1 LRRFIP2 ZNF429 ICAM5 NCALD PLGLB1 LARGE1 ZNG1A SYCE1L COA1 WASHC2A IFT80 CTIF PYROXD2 CEP250 MLH1 PPHLN1 RAPGEF1 CHMP4A MVB12A NAP1L1 DENND6B TESMIN NEDD9 HNRNPDL ENO1 IFI27 AGBL2 TMEM175 CEP57L1 MEF2C ICAM3 POLL PVR RDM1 TBC1D31 POLR1D NDUFB1 ZNF195 LOXL3 ELMOD3 METAP1 RTN3 WDR27 GINM1 TM2D1 METTL23 CKAP5 ERICH1 NEK11 SLAMF1 ACAP2 EIF2B4 ARVCF MAP2K3 SLC37A3 PRKAR1A SS18 TRABD DTYMK STK33 DNAJC24 TNFAIP2 AURKA HMOX2 ACSS2 FUT8 KCNAB3 FBXL5 ZNF559 HYKK ZNF254 NOD1 ITGA10 WASF1 PACSIN3 DRC8 ZNF266 SRR CCNC ANKRD36 CCDC61 PRR13 MEIG1 TOX2 ACADM ZNF814 EPHB4 NBPF14 SPAG4 FAM90A1 PCNX2 SPAG6 FAM78A FAM24B FER ACTMAP TPM4 ZNF615 PABPC1L TMOD4 PUS1 C6orf52 CCDC120 NFYC GAK ANP32E TBC1D5 DMKN HACE1 PILRB NAP1L4 LYRM1 FKBP1A N4BP2 SLC25A19 CD81 TSNAXIP1 METTL27 OGG1 LCOR RAD9B UBL7 FAM228B LINS1 CNR1 VNN2 CD33 EWSR1 DENND10 DMAC2 IQCK ZNF707 PPIL3 SMIM38 NBPF10 ZFP62 ACOT11 ZNF273 TOM1L2 KRABD4 PXK PKIG WDR25 DHCR24 ANKRD36B TTC21A FAM120B TAPT1 ATP5MC2 ZNF621 COA8 INTS7 GDPD5 ARPC4-TTLL3 MACROH2A1 TAF1D CEP57 KRABD5 SYNGAP1 DMD SIRT2 PPP2R5C CORO1A ITSN2 PSME3IP1 DENND1A NENF DRAM2 LGALS9 MAP2K2 SP140 MBNL1 STMN4 ZNF75D CDKN3 CLEC17A UBE2I BUD23 SPATS2 ST3GAL3 IRF5 RNASEH2B DAG1 LRRFIP1 AFMID CASP10 ST6GAL1 PTPRO SGCE IFTAP AK4 TPGS2 HMSD PLK1 TNXB PLD3 INVS NNAT AHI1 LPAR5 SCARF2 CDC42SE2 SP2 CCHCR1 NPL TRIM26 XRRA1 TMX2 TTC38 SNRPN TBL1XR1 UBE2V1 KLRG1 SPATA6L ATP6V0E2 TMEM14B NEK3 SPDL1 TTC23 SPRYD3 SGCA CDPF1 ARMC10 ADAMTS13 SERGEF C9orf85 GARNL3 SPATA20 KLHL13 ZBTB1 N4BP2L2 C2orf92 LZTR1 SUSD1 ZNF468 ZNG1C ZNF585A RHOT1 FGF11 CCDC134 SLC16A11 ZGRF1 SH3TC1 RHEB HSD3B7 PPP1R12B CDC42 TSGA10 BIN1 MTERF4 CHRNB1 AUP1 UBE2D2 CDK19 DBT PTP4A2 LRRC37B IFI44L SEC23B GPR160 SLFN13 GGA1 CA13 EIF3M LCP1 NEDD1 DIS3L2 ACP5 TMEM91 PACRGL PELI3 NRG2 ERC1 ZNF875 ATP5MK MAP3K7CL TPTE2 ZACN ATG13 NIPSNAP3B MKNK2 PGAP2 SKA3 C12orf42 GIPC2 TFDP2 WBP1 MRPL55 PRSS16 EML3 GATD1 NPIPB5 AHSA1 RWDD3 NDE1 RGS12 SLC25A45 AGAP4 MIOS TLR4 EFCAB13
Column: elife-100197-fig5-data1.xlsx-T21vsD21_Ctrl-GeneID

Paper: PMC11810109 (part 3 of 5)
